Gene lists read by software from the paper's tables and supplementary files (Rummagene). Names were converted to human gene symbols, whatever the organism studied; row order is not kept.

Genes (189): WIPI2, COL1A1, SPSB4, NEK4, SIGIRR, ACSF3, CEACAM20, CTSD, ZMIZ1, DEGS2, UGT3A1, BTBD10, PDE6G, HGFAC, RUNX1, CD8A, PIEZO1, OBSCN, LRRC69, NPFFR1, GCDH, GFI1B, ONECUT3, KHDC1L, PLA2G2C, MAP7D1, CCDC88C, CASP7, PCDH7, AGK, ICMT, PRKACB, ITIH1, TSBP1, IL10RB, PRSS16, RPTOR, MAST4, CTDSPL, NSUN4, CENPS, GSR, PSD3, SSB, ADAMTS18, PGCKA1, SREBF1, RNF207, CHGA, HLA-DQB2, SCRN1, CDC42BPA, ANKRD30B, PACRG, DMRTA2, LMTK1, NPBWR2, TSPAN10, STXBP1, F2RL1, KCNAB2, YIPF1, MAFA, ERBB4, TESMIN, GSE1, TRIM31, CAPRIN2, TMC8, BRD3, SDK1, OPRL1, CRHR2, BEGAIN, HLA-DOA, TRMT1, PER2, BRI3, HMX3, NEURL1B, ME3, RPH3A, TGM6, ANK2, NPLOC4, CBR4, CRAT, MRGPRF, WDR83, RGR, KCNK9, PLEKHO2, FAM91A1, TCEA2, RGS12, TBXT, BICC1, NUDCD1, DUSP3, MRPL21, UBR3, FNTB, ZNF215, CNOT4, MAT1A, SLC9A4, HLA-DQB1, SND1, OTOP3, RBFOX3, EEF1E1, BNIP1, GNL3, MEF2A, LOXL1, SDC1, CHMP4B, CLBA1, TIMP2, GLIS3, PCDH1, UPK3B, FILIP1, UNKL, DRC3, UNC80, AKNA, DRG2, FUT2, POLR1H, ITIH3, ACTG1, CDH15, TMC6, IGFL1, PTGER4, IQSEC1, FAAH, CREBRF, SYT17, MUC4, SORBS1, IGHMBP2, PRRG2, TPCN2, SLC24A3, FBXO7, FOSL2, SPAG11B, FAM221A, EXOC3, ACOXL, UBR2, FRAS1, CPT1C, PTGFRN, GAA, SPATA6, NPHP4, TNXB, MYO15A, MTG1, SNAP47, DIO1, NCALD, BAHCC1, PCGF3, CTSC, FAM241B, SYT13, PLVAP, PALLD, CNN2, ITGA3, SHISA2, PLAGL1, BAIAP2L1, COQ8A, TCF15, OTOF, TANC1, UEVLD, CPLX1, ABCC1, UNC45A, POMZP3, GNA12, COL17A1, MAGEF1
Column: medi-105-e49709-s004.xlsx-Table_S4-Unnamed_8

Paper: PMC13363043
